Source: Rummagene, which extracts columns of genes from supplementary tables. Genes are given as human symbols even where the study used another organism, and not in the table's order.

Genes (12): ANPEP CACNA1H CCR5 HERC5 IRF3 MIF MX1 OAS1 OASL RFC1 SCN1A TFCP2L1
Column: 12879_2018_Article_3186.nxml--Gene
Caption: U.S. or Canadian populations and compared severe and non-severe infections. Overall, these studies identified 1**2**  Genetic variation significantly associated with West Nile virus disease. We include in this table all variants studied by two or more research groups and variants found to have a significant association by one research groupANPEPGCACNA1HCCR5–HERC5IRF3MIFMX1COASLOAS1ARFC1SCN1ATFCP2L1

Genes (7): IL10 IL6 MBL2 MICB PLCE1 TAP1 TNF
Column: 12879_2018_3186_MOESM7_ESM.xlsx-DEN-Unnamed_0
Caption: that may shed light on mechanisms of immune resistance to these viruses. Among the 8**7**  Extracted Data from Included Studies. All genotype data extracted from the manuscripts or collected from study authors is provided. (XLSX 54 kb)

Paper: PMC6014009
